Paper: PMC7855719
Gene lists read by software from the paper's tables and supplementary files (Rummagene). Names were converted to human gene symbols, whatever the organism studied; row order is not kept.

Column: main.nxml--Gene
Caption: genes PDGFD, TEK, VEGFA, SPRY1, TNC, MFAP5, HBEGF, ANGPTL1 and GAPDH were listed in **Table 2**  Gene Expression (real-time RT-PCR) primers used in this studyPDGFDTEKVEGFASPRY1TNCMFAP5HBEGFANGPTL1GAPDH
Genes (9): ANGPTL1, GAPDH, HBEGF, MFAP5, PDGFD, SPRY1, TEK, TNC, VEGFA
